Paper: PMC7198043
Source: Rummagene, which extracts columns of genes from supplementary tables. Genes are given as human symbols even where the study used another organism, and not in the table's order.

Column: bsr-40-bsr20200065.nxml--Gene
Caption: to detect the level of mRNA. The primer sequences for PCR were listed in **Table 1**  The primer sequences for PCRTRIM35E-CadN-CadNRP2FOXQ1NDRG1EGR1PER1CLDN3SOX2CASC2ID4ANXA3GAPDH
Genes (11): ANXA3, CLDN3, EGR1, FOXQ1, GAPDH, ID4, NDRG1, NRP2, PER1, SOX2, TRIM35
